Gene lists read by software from the paper's tables and supplementary files (Rummagene). Names were converted to human gene symbols, whatever the organism studied; row order is not kept.

Genes (32): CD2, IRF5, CD3E, STAT4, HLA-DPB1, ITGAM, CD8A, STAT6, MS4A4A, VSIG4, HLA-DQB1, CD1C, ITGAX, CD68, STAT1, CD163, CCR7, NOS2, NRP1, IL10, TBX21, CD4, OCA2, STAT5A, CCL2, CD8B, QRSL1, CD19, PTGS2, HLA-DRA, CD79A, CD3D
Column: 12876_2021_Article_1962.nxml--Markers
Caption: To investigate the correlation between CDK**1**  Correlations between CDK19 and immune cells’ gene markers in HCCPCD19CD79ACD3DCD2CD3ECD8BCD8AQRSL1STAT1STAT4STAT5ASTAT6CD4TBX21CCL2CD68IL10IRF5NOS2PTGS2CD163MS4A4AVSIG4CCR7ITGAMCD1CHLA-DPB1HLA-DQB1HLA-DRAITGAXNRP1

Paper: PMC8518165
